Paper: PMC8245781
Source: Rummagene, which extracts columns of genes from supplementary tables. Genes are given as human symbols even where the study used another organism, and not in the table's order.

Column: Table_3.docx-0-Liver
Caption: in the entire whole-liver cohort. Full BDI scoring of whole livers is reported in **Supplementary Table 3**  Click here for additional data file
Genes (6): C7 C6 C3 C5 C4A C2
